Paper: PMC4017325
Source: Rummagene, which extracts columns of genes from supplementary tables. Genes are given as human symbols even where the study used another organism, and not in the table's order.

Column: v1.xml-Table_1-Gene_Symbol
Genes (88): ACTB B2M BTK CASP8 CCL2 CD14 CD180 CD80 CD86 CHUK CLEC4E CSF2 CSF3 CXCL10 CXCL8 ECSIT EIF2AK2 ELK1 FADD FOS HMGB1 HPRT1 HRAS HSPA1A HSPD1 IFNA1 IFNB1 IFNG IKBKB IL10 IL12A IL1A IL1B IL2 IL6 IRAK1 IRAK2 IRF1 IRF3 JUN LTA LY86 LY96 MAP2K3 MAP3K1 MAP3K4 MAP3K7 MAP4K4 MAPK8 MAPK8IP3 MYD88 NFKB1 NFKB2 NFKBIA NFKBIL1 NFRKB NR2C2 PELI1 PPARA PRKRA PTGS2 REL RELA RIPK2 RPL13A SARM1 SIGIRR TAB1 TBK1 TICAM1 TICAM2 TIRAP TLR1 TLR10 TLR2 TLR3 TLR4 TLR5 TLR6 TLR7 TLR8 TLR9 TNF TNFRSF1A TOLLIP TRAF6 UBE2N UBE2V1
